Paper: PMC11188533 (part 3 of 4)
Source: Rummagene, which extracts columns of genes from supplementary tables. Genes are given as human symbols even where the study used another organism, and not in the table's order.

Column: 12993_2024_240_MOESM2_ESM.xlsx-Supp_Figure_7A-Unnamed_266
Genes (16): TAFA2, NEBL, NAV2, NTNG1, UNC13C, SLC24A3, DSCAM, DAB1, NTM, BAIAP3, ZBTB7C, USP29, DPP10, ADARB2, CAPS, PDZRN4

Column: 12993_2024_240_MOESM2_ESM.xlsx-Supp_Figure_7A-Unnamed_274
Genes (89): SLC24A2, B3GALT1, SDK1, OGFRL1, SLC1A2, MGLL, NFIX, SEMA5B, HS6ST2, GABRA5, RASGEF1B, SATB2, GNG12, PRKCB, THSD7B, DKK3, PGM2L1, DPP10, PRKD1, SERPINI1, RGS6, KCNMB4, BCL2, ZFPM2, B3GALT2, SEZ6, FUT9, HSP90AA1, USP46, GLRA2, DLC1, NFIB, SPOCK1, GRIK3, VXN, NR3C1, ADORA1, HS3ST2, PCSK5, IGF1R, KCNIP3, KHDRBS3, CDH13, NHSL2, COX6C, GALNT14, ARAP2, IPCEF1, RASGRP1, FOXP1, FRMPD4, CAPS, VOPP1, COL23A1, CHL1, SULF2, SOX5, MPPED1, SHISA6, SYNGR1, OPRM1, SEMA6D, GALNT9, CSGALNACT1, PRNP, NPTX1, SPARCL1, TMEM132A, RAI14, PTPRT, NEUROD6, SDK2, SLC35F3, ADCY1, ATP2A2, CHSY3, PLCXD3, CNTNAP4, SULF1, NXPH3, CAMK4, PRSS12, CCN2, POU6F2, ITM2C, TMSB4X, MCTP1, NFIA, SLC17A7

Column: 12993_2024_240_MOESM2_ESM.xlsx-Supp_Figure_7A-Unnamed_282
Genes (76): PBX3, TTC28, TMTC2, CPNE4, LRRC4C, KCNB2, MEIS1, TACR1, GABRA2, RBMS3, DCC, CAMK2D, ZBTB20, GPR149, KCTD16, VWC2L, CNTN5, SYNPR, SLC2A13, PCDH11X, EDIL3, KCNQ5, LINGO2, ZFHX3, PLXDC2, KLHL1, SLC4A4, MAML3, LRRTM4, NEBL, NDST3, TSHZ2, UNC5D, IL1RAPL2, SLC8A3, CDH8, RHBDL3, DGKB, UNC13B, TAFA1, FSTL5, SORCS1, GRID2, SLC24A3, RELN, TAFA2, KIRREL3, CPNE5, ALK, GRIN3A, GPC5, RBMS1, SLC17A6, TMEM132D, GHR, CNTN3, BAIAP3, HTR2C, RERG, CDH4, GPC6, TRDN, CAPS, PAPPA2, TAFA5, PARD3B, NPAS3, PLPP4, GRIK1, LIMCH1, NXPH1, SGCD, CUX1, GABRG3, EPHA6, GALNT7

Column: 12993_2024_240_MOESM2_ESM.xlsx-Supp_Figure_7A-Unnamed_290
Genes (68): ARL6IP1, NFIB, SULF1, TMEM132A, CNTNAP4, PRKCB, SPARCL1, TMSB4X, LMO4, CSGALNACT1, PTPRT, MEIS2, COX8A, THY1, ALDOA, EPHA4, ZEB2, CTSB, STMN1, ENC1, CAPS, NPTXR, SLC39A10, NNAT, PRNP, NPTX1, DLC1, STUM, HSP90AA1, CLSTN2, CD47, ATP6V0C, IL1RAPL2, PGRMC1, GRIK3, TUBA1A, SDK1, ITM2B, SLC24A4, GFRA2, CALM1, GABRA1, COX6C, HSP90B1, DKK3, ATP1A1, HSPA5, GAS7, CHST11, SLC22A17, RPS21, GRIK4, ITM2C, CD81, RNASEK, PSAP, HS3ST2, RTN4R, KCNT2, ACTB, CALR, TUBB2A, FRMPD4, SERINC1, FAIM2, SYT4, CCK, PCSK2

Column: 12993_2024_240_MOESM2_ESM.xlsx-Supp_Figure_7A-Unnamed_298
Genes (46): UNC13C, UST, KCNK2, NPSR1, EPHA7, RAVER2, EPHA6, CAPS, NDST3, LHFPL3, ST6GALNAC3, HS3ST4, LUZP2, TOX, ARHGAP18, PITPNC1, PDZRN3, NKAIN3, TAFA2, PHACTR2, PPFIBP1, PLCXD3, PTCHD4, SOX6, ZEB1, BRINP1, SLC24A3, CDH20, CNTN6, CDH7, TMTC2, GREB1L, TMTC1, NELL1, DPYD, KIRREL3, RORB, FSTL4, GRAMD1B, ALCAM, ADARB2, PDZRN4, LMO3, CEP112, SORCS2, THSD7B

Column: 12993_2024_240_MOESM2_ESM.xlsx-Supp_Figure_7A-Unnamed_306
Genes (14): EPHB6, CAPS, PRKD1, ZBTB18, EFHD2, DKK3, KCTD13, ZEB2, GCNT2, LHFPL6, SEMA3E, TNNI3K, SULF2, VXN

Column: 12993_2024_240_MOESM2_ESM.xlsx-Supp_Figure_7A-Unnamed_322
Genes (144): GSG1L, ARPP19, PDYN, DCC, STK32A, CHSY3, CNTN5, ITM2C, MPPED2, MEIS2, NSG1, RGS9, COX7C, HSPA5, SV2C, INF2, HTR4, ATP2B2, COL9A3, BAIAP2, EPHB1, C1QTNF4, COX8A, ITPR1, PTPRT, ADCY5, KIAA1217, LRP1B, ARAP2, FOXP1, KCNAB1, MGLL, HS6ST3, RELN, TENM2, FLRT2, RASGRP1, CACNA2D3, PPP3R1, LRRK2, OTOF, RARB, ACTB, TAC1, EBF1, ELMO1, TMSB4X, NHS, SLIT2, GPR149, SAMD5, NRXN3, CNTN6, DRD1, PRKCB, SLC32A1, NECAB1, ZFHX4, VGF, SYT6, GRIK2, ZSWIM5, GUCY1A1, GAD2, FRMD4B, CDH13, FKBP1A, KCTD16, KLF9, PPP1R2, PLCB1, GPR88, TMEM158, GAD1, GABRD, GALNT13, NEFM, SCHIP1, LRTM1, PCDH10, NEFL, ADRA2C, DIAPH2, RGS20, ACTN2, GNG7, FOXP2, DOCK10, UST, ABI3BP, GPC6, ITGB8, MAPK4, RCAN2, ATP2A2, PDE7B, PDE1B, CAPS, GPM6B, PKP2, PPP1R1B, MPP7, RYR3, SLC4A4, XKR6, HPCA, ATP1A1, SPOCK3, ARHGAP10, PCP4, PAM, NGEF, SORCS1, PDE1C, CAMK2N1, KCNH5, GAA, STOX2, PENK, CKB, WFS1, PDZD2, NPAS2, GNAL, CDH6, NDRG4, ABAT, MYO1B, GRM3, CNTN4, CX3CL1, PMEPA1, COX6C, PLD5, SH3RF2, KCTD1, KCNJ4, RAMP1, KCNIP2, OSBPL8, BCL11A, CHST11, ATP5F1B, PARD3

Column: 12993_2024_240_MOESM2_ESM.xlsx-Supp_Figure_7A-Unnamed_330
Genes (120): NFIB, RUNX2, TANC1, NWD2, FARP1, LRRTM4, CADPS2, NAV2, RALYL, PEX5L, ENTREP2, PID1, GRIK3, SEZ6L, MYO16, MICAL2, TMEM178A, SPHKAP, KHDRBS3, NPAS3, ZFPM2, GLT8D1, ZMAT4, CNTNAP4, ENOX1, EXT1, CDH4, IQGAP2, ADAM12, DPYD, PBX1, GALNT9, DSCAML1, ETV1, SRRM4, CRTAC1, TMEM108, EML6, GABBR2, SH3RF1, PTPRG, DSCAM, ASTN2, CEMIP, SPON1, TCF4, KCNH7, PIP5K1B, STXBP6, LSAMP, CAMK2D, PPM1E, PDE1A, IGSF21, ZBTB20, GRIN3A, NCKAP5, FGD4, SOX5, NRP2, PARP8, SPAG16, CDK14, CPNE7, SV2B, CEP112, ELAVL4, SIDT1, BMPR1B, NDST3, EFNA5, DGKG, SEMA5A, FMNL2, NELL1, ASIC2, AK5, TENM3, SRGAP2, NNAT, GRK3, GRIK1, DMD, ELAVL2, CSMD2, PDZRN4, PDE4D, ZEB2, NALF1, CAPS, PCDH11X, SCN9A, PTPRK, GULP1, TOX3, SLC8A1, SDK1, BRINP3, KHDRBS2, AGBL4, MGAT4C, FRMPD3, TAFA2, TAFA1, ADCY8, SLC35F4, KCNIP1, HIVEP3, SOBP, UNC5D, KCND3, NFIA, KCNMB2, PLXDC2, KCNJ6, THSD7B, VWC2L, DNER, NRG3, LUZP2

Column: 12993_2024_240_MOESM2_ESM.xlsx-Supp_Figure_7A-Unnamed_338
Genes (13): HCFC1, MIEN1, CAPS, ANP32B, CLDN12, POU6F2, TAX1BP3, GPALPP1, ATXN7L3, SEMA3E, GPR88, APMAP, SATB2

Column: 12993_2024_240_MOESM2_ESM.xlsx-Supp_Figure_7A-Unnamed_354
Genes (29): GALNT9, PDE4D, DKK3, CDH11, NCALD, KIAA1217, CDH18, RTN4, CAPS, PLCB4, CALM2, SLC1A2, SDK2, MGLL, THSD7B, PCP4, ADCY1, KIF1A, PRKCB, CALM1, SYT11, ATP2A2, PCLO, FOXP2, IPCEF1, FRMPD4, GPM6A, DLC1, DPP10

Column: 12993_2024_240_MOESM2_ESM.xlsx-Supp_Figure_7A-Unnamed_362
Genes (65): FSTL4, NELL1, RHBDL3, CAPS, DNAH9, ARHGAP6, FRMD5, LUZP2, FBXO44, CAMK2D, DOCK4, CDH4, PRKG1, LRRTM4, SLIT3, PLPPR3, GRIN3A, B3GLCT, CPNE7, PTPRK, KCNIP4, NTNG2, NECTIN1, RREB1, TMEM178B, NR3C2, UTRN, SCHIP1, PRKCA, DGKB, PPARG, RASGRF2, EPHA6, UNC5C, HTR4, CHST8, RTL4, TMEM108, SYT17, NRP2, SERPINE2, MBLAC2, TRPS1, TRPC5, MYO16, DOCK11, COL25A1, ESR1, ECEL1, PTPRZ1, SORBS2, ZNF423, TANC1, DOC2B, ZBTB20, LIMCH1, GREB1L, ANKRD55, NEBL, CNTN3, PIP5K1B, NKAIN3, KIRREL3, PDE11A, UNC5D

Column: 12993_2024_240_MOESM2_ESM.xlsx-Supp_Figure_7A-Unnamed_370
Genes (14): GPR88, METTL23, PTGIS, PRXL2B, SMOC2, OVOL2, GRM4, DNAH14, DEF8, CREG2, RSPO2, FRZB, ISLR, CAPS

Column: 12993_2024_240_MOESM2_ESM.xlsx-Supp_Figure_7B-Unnamed_2
Genes (9): CAPS, NRG3, NALF1, OPCML, SGCZ, TENM2, DCC, LRFN5, RBFOX1

Column: 12993_2024_240_MOESM2_ESM.xlsx-Supp_Figure_7B-Unnamed_10
Genes (9): MT-CO3, MT-ND1, MT-ND2, MT-ATP6, CAPS, MT-CO1, CD63, MT-ND4, MT-CO2

Column: 12993_2024_240_MOESM2_ESM.xlsx-Supp_Figure_7B-Unnamed_18
Genes (7): KCNIP4, GRIN2B, NKAIN2, CNTNAP2, CNTN5, CAPS, SST

Column: 12993_2024_240_MOESM2_ESM.xlsx-Supp_Figure_7B-Unnamed_82
Genes (164): EPHA6, NEBL, CTTNBP2, GRM5, RIMS1, NLGN1, FAT3, ANKS1B, GALNTL6, WNT5B, SCN8A, DCC, ANK2, GRIK2, ENOX1, SLC35F1, DSCAML1, AHCYL2, KCND2, CAPS, PLCB1, DAPK1, KCNH7, SMOC1, TMEM108, CNTN5, PCDH7, SLIT3, CDH10, LRRC4C, HCN1, TMEFF2, RAB3C, DENND4A, RGS7, FGF12, NRG3, SEMA3A, RAB3IP, KCTD16, HS6ST3, CTNND2, DLG2, LRP1B, EFNA5, RIMS2, GABRG2, CSMD1, SDK1, NALF1, SNTG1, CDH18, GPR158, DLGAP2, CSMD2, SAMD12, AIFM3, CSMD3, DPP10, NAV3, MTUS2, OPCML, FMN2, ADCY2, PTPRN2, XYLT1, IL1RAPL2, TMEM178B, CNTNAP2, KIAA1217, FGF14, ERC2, PPP1R9A, BRINP1, UNC5D, KHDRBS3, CHST11, GABRG3, ZFPM2, NKAIN3, GABRB1, PDZRN4, GRIA4, MACROD2, NEGR1, ADAM12, DNER, RTL4, PRKN, TENM2, DCLK1, TRPM3, DSCAM, KCNB2, LRRC7, CELF2, LHFPL3, UBE3A, PPP3CB, HNRNPM, ANO3, NAV2, KCNAB1, HECW1, CPNE4, GABRB2, TANC2, PKP4, IL1RAPL1, KIRREL3, ASTN1, UBE4B, RALYL, ANK3, BICD1, BRINP3, NMNAT2, ADGRB3, PCSK2, NCAM2, GRIA1, GRID2, RBFOX1, DGKI, TNR, MAPK10, AGBL4, PAK3, LRFN5, CTNNA2, PPFIA2, CDH8, PPP2R2B, TENM1, GRAMD1B, TNIK, XKR4, UNC5C, PDE4DIP, CADM1, CCSER1, DPP6, SPOCK3, NRXN3, HDAC9, OTUD7A, TANGO2, KCNQ5, NTRK2, ELAVL3, TIAM1, MDGA2, CADM2, ATP2B4, PRDM6, NKAIN2, CELF4, TSHZ2, DLGAP1, NPAS3, CFAP54, NRG1, KIF5C, TENM4

Column: 12993_2024_240_MOESM2_ESM.xlsx-Supp_Figure_7B-Unnamed_114
Genes (15): CAPS, ZBTB7C, BRINP3, ADAM12, NR2F2, ADARB2, APOE, PHACTR2, KCNH7, RTL4, SORCS3, PAM, PCDH15, TMEM108, NTNG1

Column: 12993_2024_240_MOESM2_ESM.xlsx-Supp_Figure_7B-Unnamed_122
Genes (29): PTPRR, MT-CO1, CACNA2D3, MT-ND4, RPS6KA2, SPATA13, ATP2B2, CDH9, MEIS2, MT-ND1, RASGEF1B, DOCK10, KCNQ5, TMEM132D, GAD2, ZFHX3, MT-CO3, MT-ATP6, MT-ND2, DSCAML1, ARHGAP6, SOX5, MT-CO2, PRKD1, CAPS, CACNA2D2, ROBO2, BCL11B, PDE7B

Column: 12993_2024_240_MOESM2_ESM.xlsx-Supp_Figure_7B-Unnamed_226
Genes (7): PRR16, CAPS, NFIB, GPC6, ZFPM2, DCC, STXBP6

Column: 12993_2024_240_MOESM2_ESM.xlsx-Supp_Figure_7B-Unnamed_234
Genes (15): CDH12, MT-ND4, CAPS, MT-CO3, TSHZ3, EPHA3, MT-ND2, UNC13C, MT-ND1, MT-CO2, PTPRT, BCL11A, MT-ATP6, MT-CO1, ABI3BP

Column: 12993_2024_240_MOESM2_ESM.xlsx-Supp_Figure_7B-Unnamed_242
Genes (43): ZFPM2, PRR16, RAPGEF5, DCC, SEMA3A, KHDRBS2, WDR17, NCAM2, ARHGAP26, LSAMP, MGAT4C, CTNNA3, RFX3, KCNAB1, CDH13, SYNPR, CAPS, FSTL5, BRINP3, GALNTL6, NDST3, GPC6, NDST4, NXPH1, MSRA, CDH18, PCSK5, GRM3, QKI, NFIB, PCDH17, GRID2, ANO3, GABRA2, ALCAM, LRRTM3, PDE4D, PTPRK, ZBTB20, RBFOX1, PLD5, PLPPR1, PLXDC2

Column: 12993_2024_240_MOESM2_ESM.xlsx-Supp_Figure_7B-Unnamed_250
Genes (42): KCNH5, SORCS2, CDH12, CLSTN2, CNTN4, GRM8, UBASH3B, MT-ND1, MT-CO3, ABI3BP, EFR3A, RORA, ROBO2, BCL11A, NELL1, THSD7A, HS3ST4, NTNG1, MT-ND2, HTR2C, MT-ND4, ANO4, MYO16, SCUBE1, IGFN1, ASAP1, MT-CO1, CRTAC1, SGCD, TENM3, MT-ATP6, UNC13C, PCDH15, TAFA2, TOX, TSHZ3, SV2B, MT-CO2, GTF2IRD1, CAPS, PTPRT, EPHA10

Column: 12993_2024_240_MOESM2_ESM.xlsx-Supp_Figure_7B-Unnamed_274
Genes (30): TANC1, CNTN5, HS6ST3, ROBO1, CAPS, KHDRBS2, BRINP3, CDH18, PRKG1, ALCAM, NFIB, SLC35F4, TOX, DOC2B, NEGR1, FSTL5, KIRREL3, NCAM2, SGCZ, EPHA4, PCDH17, MGAT4C, NTNG1, STXBP6, DSCAM, LYPD1, DACH1, PRR16, CNTN6, CHRM3

Column: 12993_2024_240_MOESM2_ESM.xlsx-Supp_Figure_7B-Unnamed_282
Genes (25): SEMA6D, NTNG2, ADAMTSL1, MT-ATP6, CDH9, MT-ND4, SLC24A2, DLC1, DKK3, MT-ND1, COL5A2, MT-ND2, MT-CO2, CAPS, CACNA2D3, TSHZ2, NPSR1, MT-CO1, KIAA1217, MT-CO3, CHGB, RSPO2, SEMA3E, KLHL29, ITGBL1

Column: 12993_2024_240_MOESM2_ESM.xlsx-Supp_Figure_7B-Unnamed_338
Genes (8): TSHZ2, LSAMP, APOE, SST, CAPS, GRIK1, FSTL5, TRPM3

Column: 12993_2024_240_MOESM2_ESM.xlsx-Supp_Figure_7B-Unnamed_346
Genes (16): RYR3, MT-ATP6, ST6GALNAC3, SDK1, MT-ND4, DSCAML1, MT-CO1, MT-CO3, PDE1A, MT-CO2, MT-ND1, CAPS, MICAL2, FNDC9, MT-ND2, NFIA

Column: 12993_2024_240_MOESM2_ESM.xlsx-Supp_Figure_7B-Unnamed_370
Genes (7): ZFPM2, CAPS, APOE, PTPRK, ARPP21, PRKG1, NFIB

Column: 12993_2024_240_MOESM2_ESM.xlsx-Supp_Figure_7B-Unnamed_378
Genes (11): PPIB, MT-CO1, MPPED2, MT-ND2, MT-ND4, MT-ATP6, HSP90B1, MT-CO2, MT-ND1, CAPS, MT-CO3

Column: 12993_2024_240_MOESM2_ESM.xlsx-Supp_Figure_7B-Unnamed_402
Genes (147): HS3ST5, LINGO2, ZBTB7C, NEBL, SV2B, ADAM12, LRRC4C, KIRREL3, SORCS1, PRLR, DGKB, CRIM1, NEK10, KCTD16, SIK3, GRIA1, SYNE1, PIP5K1B, OTUD7A, NWD2, PEG3, CCDC148, GRB10, GABRG3, EDIL3, ASTN2, GABRA2, SLC35F4, THRB, DPP10, SPECC1, RBMS3, KCND2, HAP1, SLC24A3, FSTL5, WDR17, TENM3, NPSR1, PKP4, SPOCK3, ME3, CTTNBP2, OXR1, BRINP3, ICAM5, KIAA1217, NTNG1, RREB1, PCDH15, AGBL4, ATP2B4, SPOCK1, ILDR2, PPM1E, PRICKLE2, TAC1, RGS17, P2RY14, PPP2R2B, GRM7, CDH13, SGCZ, UNC13C, MTUS2, CDH8, SSBP2, HCN1, KCNIP4, DTNB, DOCK10, PLCB1, IQGAP2, HDAC9, TRHDE, MED12L, NKAIN3, ASIC2, SDK1, SGCD, CEP112, CADPS2, ATXN1, CFAP54, PRKN, ALCAM, GRIK4, CAPS, ADARB2, PLCB4, STXBP5L, RIT2, NECAB1, ARHGAP24, RYR2, CCDC85A, RESP18, GRID2, BAIAP3, UNC5C, GAA, NCAM2, DGKG, SYT1, GABRB1, SLC2A13, NRXN3, NAALADL2, LHFPL3, KCNH1, LRP1B, HS3ST4, GLRA3, UNC80, RASSF8, KCTD8, DLGAP2, PDE2A, PCDH11X, STXBP6, PRKG1, ZEB1, HTR4, LDB2, RGS7, CACNA2D3, USP29, SSBP4, INPP4B, PDZRN4, UTRN, UNC5D, LRFN5, VSNL1, APOE, PAM, DYNC1I1, MBNL2, NOVA1, FRMPD4, HS6ST3, RIPOR2, OPCML, NDST3, KCNAB1, ADRA1A, PTCHD4

Column: 12993_2024_240_MOESM2_ESM.xlsx-Supp_Figure_7B-Unnamed_410
Genes (59): PARD3B, TSHZ3, NCKAP5, MT-CO3, PLXNA4, FRMD5, MT-CO2, FAT4, CHL1, TFAP2D, BCL11B, MDGA1, CUX2, EIF1B, MT-CO1, SNCAIP, PTPRO, SYN3, CAPS, BACH2, ADAMTSL1, NNAT, THSD7A, CSRP2, PPP1R14C, PTPRK, SLC1A3, KCNMB2, PIK3R1, SOX4, ISLR2, PLXNA2, IGFBPL1, LMO3, MT-ATP6, TCF4, ITGA8, SMARCA2, IGF1R, TTC28, BCL2, AUTS2, NPAS3, PRDM16, ZBTB20, EPHB1, ZEB2, FAM135B, PBX1, TAFA2, MT-ND1, SEMA5B, TAFA1, KLHL29, EPHA3, MT-ND2, MLLT3, FRMD4B, MT-ND4

Column: 12993_2024_240_MOESM2_ESM.xlsx-Supp_Figure_8A-Unnamed_2
Genes (199): NBEA, CHSY3, SLC17A7, PACSIN1, KSR2, CERS6, KCNB2, DPYD, SIPA1L1, LRFN5, TENM1, HECW1, PDZRN4, UNC80, CFAP54, CACNA1A, KCNIP4, NTNG1, PPFIA2, CHRM3, DSCAML1, HCN1, CNKSR2, CAMK2A, GRM1, CADPS, DLGAP2, PAK3, NKAIN2, UNC5D, DGKG, LRRC7, SPHKAP, RASAL2, DGKI, GRIN2A, INPP4B, ATRNL1, COL25A1, SORBS2, TMEM132B, RBFOX1, TENM2, RALYL, TMEM178B, DYNC1I1, GPR158, UTY, SYT16, DLG2, AFF3, KCTD16, BSN, GALNTL6, PTPRN2, RAPGEF5, NRG3, NSF, PAK5, RBFOX3, KCNC2, PEX5L, KHDRBS2, ZDHHC14, TAFA2, CSMD1, SLIT3, NWD2, CSMD3, FGF12, TENM4, LINGO2, DOCK3, NAV3, SGCZ, DAB1, AGBL4, TMEM132D, CACNB2, FRAS1, CAMKV, TIAM1, SPOCK1, PDE1A, GRIN2B, EPHA6, SGCD, GRIN1, CAMK4, CNTNAP2, DPP10, LRRTM4, GRM5, ARPP21, HS6ST3, SYT7, CACNA1C, TNR, AMPH, PRKCG, CALN1, GUCY1A2, FSTL4, RIMS1, PDE4DIP, ADAM12, CCSER1, LMO7, DNAJC6, CAPS, PRICKLE1, MAP1B, RYR2, CLSTN2, ERC2, NALCN, NALF1, SLC8A1, STXBP5L, GRIA3, DSCAM, XKR4, CACNA1E, CACNA2D1, OPCML, NELL2, KCNH7, CTTNBP2, KCNMA1, BRINP1, SCN2A, NKAIN3, SPTBN4, DPP6, SNAP25, SAMD12, GRIA4, NTRK3, PRKCE, DCC, MACROD2, FAM135B, EDIL3, LDLRAD4, PHACTR1, NRG1, TAFA1, MYT1L, PTPRD, OXR1, SNTG1, ANO3, RASGEF1B, RYR3, ENTREP2, CELF4, CSMD2, UBE3A, HECW2, TMEFF2, CACNB4, SLC4A10, GABRB3, KCND3, CNTN5, SLC24A2, PPM1E, SHANK2, GABRB2, ANKS1B, PDE10A, MMP16, SCHIP1, ANK3, GRM7, ENOX1, SOBP, CDH4, CNTN4, NRXN3, CPNE4, PTPRK, PCDH15, ME3, ROBO2, MCTP1, PRKG1, PDZRN3, SYT1, FRMPD4, GALNT13, KCNQ5, JAKMIP2, LARGE1, AK5, TMEM108, PCSK2, RAPGEF4, MRTFB

Column: 12993_2024_240_MOESM2_ESM.xlsx-Supp_Figure_8A-Unnamed_10
Genes (16): F3, MFGE8, PLA2G7, MT-ND2, CAPS, MT-ATP6, MT-CO2, MT-ND4, CST3, CD81, MT-CO3, CLDN10, CD63, PTGDS, MT-ND1, MT-CO1

Column: 12993_2024_240_MOESM2_ESM.xlsx-Supp_Figure_8A-Unnamed_18
Genes (235): CAP2, CACNA2D1, CACNA1B, RYR2, PDZRN4, ARMC9, CNKSR2, SAMD12, SSBP4, NPTXR, PTPRD, CACNB2, MLIP, PLCXD3, PRKCE, GALNTL6, RASAL1, CNTN5, SNPH, KCNH7, PEX5L, STXBP5L, MGAT4C, MTMR12, DOCK7, MAP1B, PCNX2, GRIN1, WNK2, ICAM5, KIF21A, AGBL4, CDH9, PIGK, GABRA2, CALN1, PRKCG, CAMK4, EPHA6, SVOP, SLC6A6, SPHKAP, MTUS2, CERS6, FAM135B, IQSEC2, KCNIP4, RNF150, SPOCK1, SNAP25, SCN8A, BCL11B, MSRA, INPP4B, GRAMD1B, SYT1, EDA, CNTN3, SLC35F4, MATK, CACNA1E, KCNJ3, GABRB1, CAMK2D, GRM8, ROBO2, TAMALIN, AFF3, EPHA7, TAFA1, GABBR2, KALRN, MICAL2, RFX3, ACAP2, GDA, PCSK2, PPP1R13B, IL1RAPL2, COL25A1, TRPM3, SLC24A2, PRMT8, PDE2A, GRM1, GRIN2B, EPHA3, GABRB3, GAS7, NYAP2, SV2B, RBFOX3, KCNMA1, ARHGAP26, RGS6, RIPOR2, SORBS2, PRICKLE2, PTK2B, BICDL1, FRMD4A, NELL2, PTPRN2, FRMPD4, ELAVL2, CHRM3, DBN1, NELL1, NRG1, WIPF3, SLC17A7, GRK3, NEDD4L, CPNE4, KCNJ6, GALNT18, UTY, ITPKA, KCNH1, SYP, HIVEP3, SPOCK3, CELF3, SLIT2, LMO7, CFAP54, PPM1E, CLSTN2, TSPAN5, RHBDL3, TRANK1, RASGEF1A, CELF2, ZMAT4, CAMK2A, NTNG1, DCLK1, SIPA1L1, GARNL3, ABLIM2, BRINP2, ABLIM1, CNTNAP2, CAMKV, BSN, FRAS1, LZTS1, CADPS2, RAPGEF5, SIDT1, CAPS, HCN1, GRIA1, TIAM1, ATRNL1, NPAS2, MEF2C, TENM2, DAPK1, TRIM9, RAPGEFL1, MRTFB, SRRM4, CDK17, GRM7, CACNA1C, UNC80, KSR2, DNAJC6, AK5, MYT1L, OXR1, MCTP1, DYNC1I1, HOMER1, RGL1, NWD2, PHACTR1, ERC2, CHN1, R3HDM1, ST6GALNAC5, KIF5C, DGKG, EML6, CDH4, GRIN2A, PRICKLE1, CACNG3, UNC5D, UBE3A, LINGO2, ATXN7L1, MAP7, HTR2C, ABR, RAPGEF4, ATP8A2, BAIAP2, SCHIP1, LIMCH1, CELF4, RASAL2, NKAIN2, NECAB3, LMO3, KLHL29, HIVEP2, TENM4, DAB1, DGKI, PLXNA4, FSTL4, HECW1, SLC7A14, SLIT3, ANO3, PACSIN1, JPH4, SYBU, ADAM12, HS3ST4, OTUD7A, SPTBN4, ILDR2, KCTD16, SYT7, ENOX1, AHCYL2, DLGAP2, CACNB4, TACC1, PDZRN3, CCDC148, KCNQ5

Column: 12993_2024_240_MOESM2_ESM.xlsx-Supp_Figure_8A-Unnamed_26
Genes (29): MT-CO1, MT-CO3, PTPRZ1, GPC5, VCAN, CDH20, LAMP1, MT-ND4, MT-CO2, CACNG4, LAPTM4A, CTNNA3, MT-ND1, NXPH1, CSPG5, PDGFRA, MT-ATP6, CHST11, CD9, MT-ND2, APOE, SOX6, KANK1, CD81, BCAN, CD63, SULF2, GPR37L1, CAPS

Column: 12993_2024_240_MOESM2_ESM.xlsx-Supp_Figure_8A-Unnamed_66
Genes (292): DGKB, RAPGEF5, CAPS, RASAL1, R3HDM1, ADGRA1, DBN1, KCNMA1, PCSK2, RASGRF1, CHN1, NCOA1, CADM1, KCNJ3, PPP2R2B, GRID1, GRIN2B, DLGAP2, RIT2, PAK3, KCNN2, SPTBN4, GALNT18, WDR17, NLGN1, FAM135B, KIF5C, CELF4, ST6GALNAC5, KCNIP4, MAP1B, RYR3, ANO3, CACNA2D3, RFX3, HIVEP2, FGF12, PTPRD, NRG1, CHRNA7, ADAMTSL1, GRM7, ICAM5, APBA2, DGKG, LSAMP, TRANK1, NECTIN1, RBFOX3, UNC79, SLC8A1, SLIT3, SLC1A3, ARPP21, ZDHHC14, GRIA2, RASGEF1A, HECW1, DGKI, AKAP6, LRFN2, OTUD7A, SHANK2, MDGA2, ASTN1, SLC24A2, EPHA6, PDE10A, LINGO2, SNTG1, CACNB2, ADGRL3, ASIC2, PPM1E, NEGR1, KHDRBS2, ANK3, DAB1, CACNA2D1, GRIN1, SLC44A5, GABRB1, BRINP1, HCN1, NRG3, SV2B, ENOX1, CAP2, NPTXR, MGAT4C, TMEM178B, HS3ST4, PIP5K1B, GRIN2A, DLG2, ARHGAP26, SLC22A17, SOX5, MSRA, TMEM108, CSMD1, DNAJC6, KSR2, KCNK10, ADAM12, DCLK1, ERC2, RNF157, SYT16, SIDT1, SORBS2, TENM1, ADGRB3, PEX5L, TMEM132B, DOC2B, AHI1, KCNQ3, AMPH, GABRB3, PCDH9, ABR, FRMPD4, CADM2, MCTP1, MAPK10, SERGEF, NCAM2, ANKS1B, PTPRN2, XKR4, CDH9, CELF3, GRM1, ACTN1, SYT1, DOCK4, UNC5D, CNTN1, ZFPM2, ENAH, SPOCK1, SSBP4, SRGAP3, BRINP2, MYT1L, ELAVL3, TRIM35, TNIK, NKAIN3, PPP3CA, FRMPD3, GRIA1, NRCAM, GABRA2, CELF2, EML6, KHDRBS3, NAV2, JPH4, RGS7, SYN2, RNF150, LRRC4C, CAMK2A, SCHIP1, GABBR2, SPECC1, KCNJ6, GPR158, AFF2, LRFN5, CNRIP1, GAS7, EDIL3, FRMD4A, DLGAP1, PACSIN1, PRKG1, MATK, KCND3, PTPRN, PRKCG, AGBL4, ENTREP2, PRICKLE2, AK5, RIMS1, JAKMIP2, RAB40B, LRRC7, KCTD16, NELL2, GALNTL6, SLC35F4, SNAP25, PTK2B, CSRNP3, IL1RAPL1, KCNQ5, PHACTR1, MAPT, TANC2, SCN8A, CDK14, PPFIA2, SPHKAP, LY6H, LRP1B, TRHR, CADPS, KLHL3, RAPGEFL1, SLC2A3, USP29, RTN1, CACNA1C, CTTNBP2, MYO16, CALN1, ARHGAP39, NCAM1, APBA1, PDE1A, CAMKV, CSMD2, KALRN, POU6F2, NALF1, KSR1, RYR2, PPP1R9A, GRM5, TENM2, DOCK3, CACNA1E, NAV3, NBEA, PCDH17, CDH13, SLIT1, CPNE7, ANO4, GNAO1, SHISA9, SEZ6L, FGF14, RBFOX1, NKAIN2, GALNT16, AIG1, PDZRN4, ARMC9, HAP1, CACNA1A, LRRTM4, PDZD4, DAPK1, DSCAML1, NRXN1, NRXN3, TIAM1, GRIK2, HTR4, MACROD2, PDE11A, NEXMIF, CPA6, DCC, KCND2, GRIN3A, CHRM3, SGIP1, CRTAC1, UBE3A, PDE4DIP, CTNNA2, MAP2, SLC17A7, PAK5, XYLT1, APLP1, TRIM2, BCL11B, KIRREL3, RALYL, CADPS2, CSMD3, PDE2A, SRRM3, ZMAT4, ACP1

Column: 12993_2024_240_MOESM2_ESM.xlsx-Supp_Figure_8A-Unnamed_82
Genes (386): TTC8, ASTN1, TTLL4, SLC8A1, CELF3, DOK6, CNTN3, ADAM12, SLC9A9, PUS7, TMEM132D, EPB41L4B, SYT16, MDGA2, TMEFF2, WIPF3, CDH18, SNPH, KLHL3, OTUD7A, SHANK2, TMED10, ANKS1B, NLGN1, CNNM1, CPEB3, ADGRB3, FAT3, DCLK1, MACROD2, GABBR2, EPHA6, SYBU, BCL7A, REPS2, AFF2, RALGPS1, HPS1, SPTBN4, PTPRN2, TENM4, PRUNE2, LRFN2, CSMD3, KIF21A, CHL1, OSBP2, KCNH3, PTK2B, CTNND2, CSGALNACT1, TRERF1, TLCD3B, NOL4, FNBP1L, GABRA4, CADPS, MCTP1, DMXL2, PCDH17, NRG3, TRIM9, SGSM1, MIDEAS, MAPK10, CNKSR2, CDH9, DLGAP2, GABRB2, RIT2, CCN3, SH3GL2, GDA, AHCYL2, RIMS2, LRRC4C, SLC16A2, ESR1, RGS7BP, ARHGEF28, ELAVL3, ME3, SLC4A10, TAFA2, CALN1, DOCK3, CTNNBL1, SLC24A2, COL25A1, GRIN3A, DAPK1, FRMPD3, TAFA1, DGKB, GRIN1, NKAIN3, GABRG3, SYNPO, RAPGEFL1, PLXNA4, ENTREP2, GPR158, ATP8A1, PPP2R2B, DNAJC25, PEX5L, ELOVL6, ITGB8, NOB1, CEP126, APOO, NSMF, WWC1, ABR, BRINP1, NRXN1, ADAMTS17, TNR, TRANK1, GRM1, AKAP6, BRINP2, LINGO2, MTUS2, KCNJ3, GRIA4, CNTN1, GRID2, GFOD1, NRG1, RASGEF1A, DSCAM, SNTG1, FSTL4, UNC5C, PPP1R13B, PDE11A, ARHGEF7, UNC80, DCUN1D4, SRRM4, KIRREL3, IFT25, NETO1, KCNIP2, RGS7, SVOP, HIVEP3, ATP8A2, RYR2, PARP11, ARMC10, DSCAML1, OSTM1, DPP10, CAPS, CSMD2, LRRC7, GABRB3, MYT1L, KCNN2, TRIM2, KCNB2, IGSF11, KSR2, ZFPM2, TENM2, FGF14, KCNQ5, PCSK2, CABP1, SLC44A5, RNF126, THYN1, XYLT1, GRIK2, DGKG, SRRM3, NMNAT2, CSRNP3, LRRFIP1, TMEM117, AMPH, UTY, GPR45, KCNH7, CASD1, GABRB1, ADCY2, NFASC, KCNMA1, TIAM2, DGKI, NIPA1, HDAC9, OSBPL6, XKR4, WDR17, CFAP54, CTNNA2, DPP6, MSRA, NRG2, NECTIN1, AP3B2, PACSIN1, CSMD1, PCDH11X, HECW1, TPD52, LSAMP, NTRK2, SV2B, CERKL, HTR4, DAB1, RTL4, DLGAP1, SEZ6L, GAS2L1, SHANK3, NAV3, CPNE4, CDH10, HDAC7, SMPD3, RIMS1, LMO3, SLC8A2, MYO16, TMEM132B, MAL2, LIMCH1, CHRM3, LRP1B, RASAL1, JAZF1, SFXN4, NAV2, AK5, NRCAM, PLCB1, NCAM2, KCND2, B4GALNT4, TADA2A, PNMA3, SLIT3, GALNT13, SEC23A, NEGR1, PPP2R2C, PSMD14, TENM1, ANKRD6, IL1RAPL1, LRFN5, DOCK4, RAP1GAP2, RAB11FIP3, GRIN2A, KCNK10, GABRA2, KHDRBS3, BTBD8, RYR3, CCDC148, SLC4A7, NAA40, GRID1, ESRRG, KCNJ6, SYT10, CADM1, DYNC1LI1, PHF24, ARMC9, GALNT16, PIP5K1A, PRKAR2B, KCTD16, TSPAN33, PTPRJ, ADGRB2, CNIH3, TIAM1, BRINP3, CNTNAP2, AAGAB, NELL2, TMEM108, ENOX1, SLC25A27, SLC35F4, ALG6, EML6, GREB1L, UNC79, PCNX2, ICA1, PDZRN4, PCDH7, UNC13A, NPAS3, NUP93, FBXO41, PDE10A, CRTAC1, ANO3, SYT14, SCHIP1, TAFA5, SORBS2, ANK3, GPAT4, TMEM178B, CTTNBP2, CAMKK2, TANC2, EDIL3, RGS20, GRIN2B, CDH13, ARFGEF3, MATN2, FUT9, LRRTM4, TRAF3IP2, RPS6KB2, HCN1, NWD2, KCND3, CLSTN2, NSUN7, SAMD12, MORN1, CAMK4, NKAIN2, FRAS1, DLG2, UROS, NYAP2, ROGDI, GRM5, VSTM2A, TCF20, ZSWIM8, CACNA1B, PTPRR, SHISA9, IQGAP2, SCN8A, KCTD4, RIN1, ST6GALNAC3, CADM2, TIMM9, ATG2A, RAB11A, GRIA1, STXBP5L, FAM135B, TRIM46, NALF1, SH3RF3, PGBD5, CACNA1A, LRRTM3, SOCS2, PCLO, FGF12, ARHGAP15, DCC, AGBL4, SLC35F3, NCKAP5, FMN2, LRP8, SORL1, KCNQ3, CPA6, CHRNA7, ERC2, OPCML, PPP1R9A, ATP2B4

Column: 12993_2024_240_MOESM2_ESM.xlsx-Supp_Figure_8A-Unnamed_114
Genes (32): MEF2C, EGR3, HOMER1, BRINP3, SLC17A7, NRN1, PRKCA, PCSK1, BTG2, BDNF, FOS, TOX3, TCF4, JUNB, NPAS4, SEMA6A, NR4A3, DACH1, NFIB, TIPARP, RHEB, ARC, RAPGEF5, ARL5B, NPTXR, FBXO33, TAFA1, UTY, ADAM12, CAPS, EGR4, TAMALIN

Column: 12993_2024_240_MOESM2_ESM.xlsx-Supp_Figure_8A-Unnamed_122
Genes (20): MT-ND4, ZFHX3, CAPS, PDE7B, KCNQ5, CACNA2D2, DOCK10, GABRG3, MT-ND1, PRKD1, SPATA13, MT-CO2, MT-CO1, CTNNA3, HS3ST5, VAT1L, GAD2, MT-ND2, MT-CO3, MT-ATP6

Column: 12993_2024_240_MOESM2_ESM.xlsx-Supp_Figure_8A-Unnamed_130
Genes (6): SLIT3, TAFA1, PTPRD, PDZRN4, UTY, CAPS

Column: 12993_2024_240_MOESM2_ESM.xlsx-Supp_Figure_8A-Unnamed_138
Genes (9): MT-CO3, MT-ND4, MT-ND2, MT-CO2, MT-ND1, CAPS, MT-ATP6, MT-ND3, MT-CO1
